Paper: PMC10570844
Source: Rummagene, which extracts columns of genes from supplementary tables. Genes are given as human symbols even where the study used another organism, and not in the table's order.

Column: Table1.docx-0-Genes
Caption: Click here for additional data file
Genes (12): GFAP, PAX6, SOX2, OLIG2, TBR1, OTX2, NANOG, TUBB3, GAPDH, MAP2, S100B, SORT1
